Source: Rummagene, which extracts columns of genes from supplementary tables. Genes are given as human symbols even where the study used another organism, and not in the table's order.

Genes (820): MYH9, SMO, APOB, STRN, CCND2, TCF7, SMAD3, C7, EN1, RAC1, FAT1, BLM, PTPN13, ARNT, GOLGA5, MYH1, RNF43, CCND3, FANCF, EPHA7, FANCC, ID2, TNFRSF14, FIP1L1, COL2A1, NFATC2, KIAA1549, AXIN1, JAK2, OXR1, FSTL3, SS18L1, IL6, SETBP1, PICALM, CTNND1, WAS, CYLD, WWTR1, CANT1, RMI2, DAXX, MET, STAG2, CTNNB1, DDR2, BCL3, CRNKL1, BARD1, H3-3A, EIF1AX, BIRC3, KDM5A, SRGAP3, C3, PRKAR1A, SDHD, FAM135B, KDM6A, KNL1, ERC1, TSC2, BIRC6, NUTM2B, NBEA, MPL, AKT2, SSX1, CCNB1, MTA1, TRIP11, ZFHX3, SDC4, PTCH1, MT3, WWP2, CBLB, SEPTIN9, SDHA, TCF7L2, CD7, LMO1, LAT, CDKN2A, GLI1, IDH2, IDH1, FANCA, TNFAIP3, LIFR, CHD7, LSM1, NCOR1, CARS1, HOXD1, CHD2, MEN1, RPN1, FHIT, KMT2C, PRRX1, STAT3, FLT3, RNF4, TRIM27, NCKIPSD, PPM1D, ERCC4, SI, BCL10, FOXA1, DDX6, PIK3CA, LZTR1, ERBB2, TRIM24, B2M, WRN, RLF, BCL7A, CNOT3, RPL22, ETV1, MAL, PPFIBP1, CHST11, TCF3, CNBD1, TG, TP53, KEAP1, ITK, ERCC3, BUB1, CDKN1A, OLIG2, PRDM2, EED, NBN, SS18, BRD4, RABEP1, EIF3E, HOXA9, GRM3, TRIM2, TAF1, ZNF521, AFF4, CDH10, TBX3, MITF, BCL9L, HERPUD1, CHCHD7, NTRK1, RAD51B, CRLF2, CDK1, SMC1A, SP8, BRIP1, DDX1, PCBP1, LCP1, ESR1, CIITA, NTRK3, HOXA11, TPM3, HOXD13, CD79B, IL2, RP1, RBM15, ZCCHC8, RUNX1, HRAS, ELN, FOXO3, CIC, NACA, ZBTB16, HIF1A, WIF1, TCF12, ASPSCR1, PTPN1, DROSHA, BCORL1, NCOA4, MRTFA, CLIP1, FANCE, USP6, KMT2A, TNC, IKBKB, MAP2K1, SMARCA4, PER1, TFPT, FKBP9, CYP2C8, CBLC, CHST1, EXT2, ETV5, WNK2, CEBPA, NCOA1, FUS, CALR, DCD, IL21R, ECT2L, AIP, ARHGAP26, BCL2, NDRG1, BAP1, MED1, SALL4, RAP1GDS1, ARID1A, GC, PARG, RHOH, MED12, FGFR4, CD2, BCOR, USP8, UTY, CCR4, POLG, NCOA2, ELF4, TF, FIBP, XPC, CEP43, FOXO4, MSH6, CDH11, CDX2, ETNK1, TOP1, CDKN2C, GAS7, OTC, SRSF2, CDC6, SMAD2, GATA3, PAX5, RIN2, CXCR4, AFF3, SF3B1, ATM, ABI1, CDK6, SET, NRAS, SRC, NCOR2, BCLAF1, BCL2L12, CSF1, VAV1, PLAG1, VTI1A, CLP1, GK, MLLT10, EP300, DDB2, PRPF4, ZBTB1, TBL1XR1, ACVR1, EZR, IST1, H3-3B, PIM1, RECQL4, POU5F1, TFEB, POU2AF1, GPC3, NRG1, PAX8, ATIC, POLQ, SKI, PBRM1, TET2, NUTM2A, FAT3, TNK1, C2, RDM1, MUC4, CHEK2, RGPD3, NUP214, MB, AFDN, CASP8, NSD2, LRP1B, ZNRF3, LMO2, HNRNPA2B1, POT1, ANK1, IL7R, ERBB3, CCNB1IP1, ZMYM3, PTEN, F5, NFE2L2, SPEN, TSC1, PTPRC, BRD3, NOTCH1, DDX5, DDX10, A1CF, LASP1, AK2, CUX1, SFPQ, F2, PSIP1, KTN1, TRIM33, MMUT, FOXR1, KNSTRN, RCE1, REL, BTK, ZNF331, UBR5, NF1, FBXW7, PTPN11, F3, FBL, ARID1B, SLC45A3, MYOD1, DNAJB1, FCGR2B, UBP1, SSX2, EPAS1, COL1A1, STIL, CHIC2, ARC, ECT2, CREB3, AK3, STK11, PRPF40B, BRAF, RECQL, TENT5C, CBFB, NONO, GRIN2A, HSP90AB1, TP63, PRKACA, PDCD1LG2, MAP3K13, KLF6, ERCC5, PPARG, SIRPA, THRAP3, FOXP1, ELK4, CEP89, ATR, HOOK3, MAP2K2, TCP1, TSHR, MTCP1, FAH, XPO1, SH3GL1, CDC7, H3C2, BCR, GATA1, TMEM127, EXT1, SP6, RAD21, KCNJ5, HOXD11, WDCP, RGS7, ERCC2, MLLT3, EIF4A2, HIC2, IL21, CREB1, PTK6, RANBP2, LIF, NAB2, ARID2, NKX2-1, PBX1, FLT4, HLA-A, CD274, FEN1, AFF1, MB21D2, SMARCE1, AKT1, SEPTIN6, CD79A, DNM2, PRCC, CSF3R, PDE4DIP, TH, EML4, ELL, MYCN, FLCN, PIK3CB, FUBP1, PDE4D, LRP1, SHTN1, TLX3, MAFB, KIT, CTCF, SBDS, CHD4, ATF1, MSN, SDHAF2, PAFAH1B2, VHL, FES, ASXL2, NOTCH2, SDHB, ABL1, SETD2, AK1, GNA11, PML, NPM1, KLK2, ZNF384, FBLN2, RSF1, SPECC1, COA1, CCNE1, PC, TNF, PF4, RBM10, RB1, HOXC13, FLI1, ARAF, CA2, RAF1, KRAS, FCRL4, CA4, MLLT1, KIF5B, RD3, MDM4, TBL1X, GATA2, PDGFRB, FAS, LMNA, SMAD4, PDCD1, ZEB1, CCDC6, CYSLTR2, F12, TFRC, NUTM1, MTOR, EPHA3, BCL6, CCND1, CER1, MYO5A, AR, ZNF3, PTPRK, THRA, ZNF479, CNTRL, NT5C2, SOX2, PPP2R1A, TPR, BTG1, CDH17, DCAF12L2, DNMT3A, FANCD2, HOXA13, FGFR2, BRCA2, CARD11, CCNC, NIN, DCTN1, PIK3R1, HNF1A, MUC1, ETV4, TAT, PIERCE2, KMT2D, FAM47C, PALB2, STAT5B, ARHGEF1, RCC2, ZNF19, MAPK1, BMPR1A, TMPRSS2, CDK12, MLLT11, BCL9, XPA, SND1, NTHL1, HOXC11, MNX1, ATP2B3, PLCG1, TK1, ASXL1, NFKB2, TCL1A, TBXT, NUMA1, MLLT6, H4C9, SDHC, SFRP4, PMS1, TCEA1, MAF, PREX2, PMS2, KDM5C, MYD88, ABL2, LCK, SP1, IL6ST, HMGA2, DCC, LARP4, SRSF3, ACVR2A, PWWP2A, LRIG3, PABPC1, KL, NSD3, CD28, F7, SYK, ARHGAP5, DEK, DCT, YWHAE, POLD1, ID1, CSMD3, PRF1, JAK3, PTPRB, RAN, LSM14A, KDSR, GNAS, EGF, ISX, MUTYH, CREB3L2, DCAF12, SMARCB1, ROS1, TLX1, HEY1, KLF4, PDGFRA, KDR, PTPRT, SEPTIN5, TNFRSF17, PTPN6, FNBP1, C5, GNAQ, ATP1A1, CCR7, PRKCB, CBL, ATRX, MDM2, RSPO2, FANCG, TFG, CACNA1D, AKAP9, SPOP, JUN, JAK1, ROBO2, PPP6C, BCL11A, SUZ12, STAG1, CD27, MGA, TPM4, CS, SH2B3, RARA, FAT4, DUX4, PRDM16, CD74, STAT6, TFE3, RUNX1T1, EGFR, MLH1, SGK1, EZH2, PRDM1, MALT1, SLC34A2, C6, SMARCD1, ACSL6, ZNF429, PHOX2B, TEC, MYCL, MAML2, DGCR8, MN1, FGFR1, PAX7, ALDH2, BMP5, NFE2, CRTC1, FAM131B, QKI, RPL10, U2AF1, TERT, MT2A, APC, HMGN2, DICER1, HR, LARP4B, ETV6, ACKR3, ITGAV, RALGDS, TBP, KAT6A, MECOM, CSF1R, FST, ALK, GMPS, BRCA1, IKZF1, HLF, LPP, TAL1, DRG1, RHOA, PSD, ZNF2, RET, EBF1, MSI2, EBP, KAT7, HOXA1, TGFBR2, RNF2, RPL5, ZRSR2, GPHN, CREB3L1, RNF213, MYB, KAT6B, NUP98, ALB, RAD51, BUB1B, TRIM3, AXIN2, AMER1, CBFA2T3, COL3A1, APOBEC3B, RSPO3, CUL3, ID3, NF2, POLE, EIF1, COX6C, CNTNAP2, IK, CA1, OMD, MAX, JAZF1, PDC, FGFR3, MYH11, S100A7, NFIB, CDH1, MAP2, PAX3, FOXL2, EWSR1, EPS15, TNN, CRTC3, ACSL3, HIP1, RHO, LHFPL6, TRRAP, MUC16, CD209, CLTC, LEF1, TAF15, AKT3, CTNND2, SUFU, FLNA, TET1, AMT, NSD1, FOXO1, NR4A3, P2RY8, SF1, HSP90AA1, CAMTA1, PCM1, MSH2, NFKBIE, TRAF7, CR1, MLF1, CREBBP, CLTCL1, ERG, MAP3K1, NT5C, CDC73, WT1, CDK4, PDGFB, CNBP, PHF6, CTNNA2, IRF4, GOPC, DDX3X, BCL2L1, MAP2K4, ARHGEF12, IL7, FBXO11, ELF3, CDKN1B, BCL11B, CP, ERBB4, MYC, IRS4, FH
Column: 41525_2021_229_MOESM2_ESM.xlsx-Supplementary_Data_1a-Unnamed_3
Caption: Table **1**  Supplementary Data 1

Genes (796): TFRC, TCF7L2, BTG1, FUS, CXCR4, TAF1, EPHA7, HSP90AA1, ANK1, CARD11, ITGAV, BCL7A, CBLC, NTRK3, ZNF479, BCL3, SRGAP3, TNF, BRD3, BCL2, DCAF12L2, GOLGA5, ROS1, POU5F1, HNF1A, RGPD3, RBM10, NCOA2, CIITA, ESR1, RHOA, SMARCB1, NAB2, RIN2, HOXA9, ZNF521, POLQ, CTNND1, IL21R, TSHR, ACKR3, ASXL2, SEPTIN6, XPC, ATF1, SDHB, TENT5C, DDX5, CDH17, DDX1, KEAP1, CTNND2, ISX, ZNF429, HSP90AB1, CANT1, POT1, DGCR8, BCL6, SKI, ELN, PWWP2A, CDC6, ZMYM3, EIF1, NOTCH1, HIC2, NTHL1, HIP1, KDM5A, NTRK1, NACA, PDGFB, SDC4, KIT, PBRM1, CAMTA1, TAF15, PMS1, KNL1, MTA1, ERCC5, ELF3, ETNK1, AK3, CD27, BCL10, RARA, GAS7, C3, RNF2, CNTRL, CCNB1IP1, F5, CNBD1, TLX1, BCL9L, KDSR, LRIG3, RSPO3, KMT2C, CDH1, DDR2, EN1, FBXO11, RET, RNF43, CCR4, MTOR, CACNA1D, MALT1, TFPT, SND1, THRAP3, SMARCD1, HLA-A, PPARG, WRN, MYC, DDX10, ZNF2, CHST11, TBP, CIC, ARID1A, AMER1, MEN1, RAD51, RUNX1, PCM1, PAX7, SPOP, EWSR1, POLD1, CDK12, MGA, FOXP1, KNSTRN, C7, ROBO2, ACVR1, CD79B, NRG1, ERC1, RECQL, SOX2, SS18L1, RPL22, MSI2, MAP2K1, BCL11A, CREBBP, AR, GLI1, FANCG, PTEN, SRC, C6, ERCC2, CHEK2, WIF1, NCOR1, BMPR1A, FLI1, CYLD, MN1, RECQL4, TNFAIP3, CREB1, ZNF3, RD3, HERPUD1, PAX8, ERBB4, AFF1, DEK, PDE4D, NT5C2, BRAF, RCC2, PTPRB, RUNX1T1, RCE1, NUTM2A, BRIP1, CUX1, KAT6B, CLIP1, IRS4, EXT1, FOXR1, SETBP1, UTY, IDH2, MYB, LEF1, ARNT, PREX2, PALB2, FLT4, FLCN, CEP89, IL7R, ELL, STK11, PC, MAPK1, MTCP1, KDM6A, MAP3K13, ZNF384, FCRL4, OMD, LYL1, FAT1, LMNA, NUTM2B, WAS, ATM, APOBEC3B, PML, CD2, ABI1, CHST1, POLE, IL6, SP8, GRIN2A, LIFR, MAP2, MNX1, F12, CREB3L2, AXIN2, EP300, FANCE, BCL2L12, MITF, SRSF2, JAK2, SDHA, KDM5C, SF3B1, LARP4B, TNFRSF17, PHF6, CRLF2, ZBTB1, TBL1X, FH, CS, MYH1, SH3GL1, EGFR, TFG, PRDM16, TCF12, BCL9, EPHA3, SFPQ, CDK1, APOB, FAT3, WNK2, NPM1, KTN1, FAH, FEN1, SFRP4, PIK3CA, TRIM24, CNTNAP2, TGFBR2, HOXA11, CDC7, CDC73, CA2, SMAD4, H3-3B, CTCF, KL, EXT2, CSF1, MAF, MAFB, ATIC, FANCC, LARP4, FBXW7, CD79A, ARID2, GNAQ, NFKB2, ACSL3, CDX2, CYP2C8, RPN1, CEBPA, ETV4, USP8, CDKN1B, GATA3, RNF213, HOXA1, EZH2, DDX3X, CR1, TOP1, PMS2, POU2AF1, SMAD3, FST, MET, SP1, MLLT1, IL6ST, NF1, ETV5, LSM14A, CNOT3, CCR7, USP6, MSH2, NCOA1, AFF4, TBX3, NFE2L2, FCGR2B, RDM1, FIP1L1, FANCA, MLLT10, ZEB1, JUN, IRF4, MAP2K2, TPR, EIF3E, PRDM2, WWP2, CCND2, VTI1A, CBL, WDCP, TAT, TCF7, TLX3, MAP3K1, PRKAR1A, FAT4, SDHC, RAP1GDS1, AFF3, TFEB, BIRC3, STIL, SUZ12, PAFAH1B2, ZRSR2, RHOH, CCDC6, SMAD2, KDR, TG, FOXO3, ECT2, GATA1, CBFB, SLC34A2, UBP1, TFE3, PTPRT, RALGDS, DCTN1, KRAS, WT1, CTNNA2, IST1, FOXO1, HOXD11, CCND1, TAL1, PRPF4, ECT2L, RNF4, CD274, NF2, PPP6C, ASPSCR1, FOXA1, ARHGEF1, MLLT6, FBLN2, TRAF7, FLT3, CARS1, PPP2R1A, CLTCL1, MAML2, B2M, SP6, MUC4, KMT2A, NSD2, JAK3, TRIM2, OTC, YWHAE, KAT7, MED12, SET, CCNE1, TSC1, PSIP1, CER1, MDM2, PRPF40B, CRTC1, NBEA, PTPRC, BRCA1, YOD1, RAD51B, BCR, IKZF1, PPFIBP1, DNM2, TF, DAXX, SSX1, REL, SETD2, AFDN, NKX2-1, CRNKL1, GMPS, RP1, AMT, IL21, FANCF, ZCCHC8, NFIB, LZTR1, HOXD13, EGF, F3, PLCG1, FOXO4, P2RY8, PRDM1, EBF1, TP53, GNA11, EML4, PTPN11, CDKN1A, TSC2, EIF4A2, LRP1B, PAX3, DICER1, ZFHX3, GNAS, IDH1, S100A7, ABL1, QKI, PPM1D, MECOM, VHL, PIK3R1, ERCC3, ERBB2, CP, CD7, SMO, IK, PDGFRA, NFE2, ELK4, COL3A1, MDM4, CA4, AKT1, MAP2K4, ITK, C5, EZR, PTPN13, RPL10, GPHN, NUTM1, NIN, CLP1, BRCA2, APC, CDKN2A, ASXL1, LHFPL6, FHIT, BCL11B, CASP8, STAT5B, NDRG1, LCP1, CSF1R, MMUT, MRTFA, HMGA2, TMPRSS2, STAG1, ARHGAP26, SGK1, TNC, H3-3A, ARAF, UBR5, RANBP2, CHD7, NBN, LPP, PARG, CUL3, SPEN, ERG, MED1, COA1, PDC, CYSLTR2, MYD88, RAN, HOXC13, GC, PIK3CB, MYCL, KIAA1549, OLIG2, CD74, RMI2, THRA, FGFR4, FAM47C, ALB, STAT6, NUP214, KIF5B, TBL1XR1, DCC, GPC3, A1CF, PRCC, STAT3, VAV1, SMC1A, FAM131B, ID3, RAF1, CLTC, TERT, PRRX1, FAM135B, LCK, HNRNPA2B1, TRIM3, ELF4, DCT, DRG1, CREB3, GOPC, TRIM33, ATR, FKBP9, CSF3R, CBFA2T3, FES, SP9, NSD3, CCND3, TP63, BCOR, PRKCB, CRTC3, GATA2, PTPN6, TCP1, SBDS, PIM1, CSMD3, FGFR2, MLF1, BAP1, SF1, BLM, SALL4, SLC45A3, RLF, PICALM, TRRAP, DDB2, LAT, CDK6, PAX5, FNBP1, COL2A1, RAD21, BCLAF1, AKAP9, WWTR1, NT5C, ABL2, AKT2, F2, CDH10, ID1, CA1, RSF1, BIRC6, IL7, AK2, HOXC11, NR4A3, SEPTIN9, KCNJ5, MLLT3, CALR, SMARCA4, EED, MYH11, TPM4, PTPN1, TEC, PTK6, LASP1, MSN, RABEP1, BCORL1, SDHAF2, LRP1, MAX, MYOD1, DROSHA, TNN, PRF1, SUFU, COL1A1, ETV1, TET2, ARHGEF12, OXR1, PDCD1, H4C9, HRAS, FIBP, CDH11, STRN, EPAS1, DNMT3A, C2, MSH6, PER1, NSD1, EPS15, CCNB1, CTNNB1, SHTN1, PLAG1, RSPO2, ACSL6, KAT6A, BMP5, CHD4, SMARCE1, NOTCH2, ERCC4, SIRPA, TBXT, ATP2B3, NRAS, F7, TMEM127, LIF, BRD4, MYH9, ARID1B, AK1, TAL2, PIERCE2, MUC16, CEP43, PTCH1, BTK, FGFR3, HOXD1, ACVR2A, ETV6, ARHGAP5, PDE4DIP, MYCN, ZNF19, CCNC, EBP, TNFRSF14, KMT2D, SI, RB1, CREB3L1, PDGFRB, TRIP11, JAZF1, TNK1, H3C2, RHO, HOXA13, PABPC1, KLF4, AIP, PRKACA, STAG2, DDIT3, GK, TRIM27, MLLT11, AXIN1, SH2B3, ZBTB16, MB21D2, RGS7, SS18, HOOK3, ARC, DCAF12, SRSF3, NUP98, AKT3, ALDH2, SEPTIN5, GRM3, NCOA4, PHOX2B, TCF3, FLNA, BUB1B, JAK1, TK1, PTPRK, EIF1AX, FANCD2, FAS, SYK, TH, ZNRF3, MUC1, CHD2, IKBKB, RBM15, XPA, KLK2, BARD1, TET1, NUMA1, PSD, MYO5A, PBX1, ALK, RPL5, FOXL2, MPL, CBLB, POLG, NFKBIE, BUB1, NONO, HEY1, KLF6, HR, FUBP1, HIF1A, ZNF331, DDX6, NFATC2, ERBB3, MUTYH, PDCD1LG2, ATRX, CDKN2C, FGFR1, PCBP1, XPO1, MB, FBL, NCOR2, SPECC1, SDHD, MLH1, NCKIPSD, ATP1A1
Column: 41525_2021_229_MOESM2_ESM.xlsx-Supplementary_Data_1a-Unnamed_6
Caption: Table **1**  Supplementary Data 1

Genes (786): ID3, RABEP1, COL1A1, FKBP9, FANCA, VHL, PIK3CA, NF1, LASP1, CHD2, PTPN13, SUFU, STAT6, FBL, PMS2, THRA, PRF1, B2M, ATM, P2RY8, ELL, HMGA2, SH3GL1, GMPS, IKZF1, PC, MTOR, HRAS, MYD88, ESR1, RAC1, BLM, CDK12, AXIN1, RP1, FOXO1, KCNJ5, UBR5, FAT4, MYH11, EPS15, CANT1, MPL, ASPSCR1, BCL3, TBL1XR1, SYK, ATP1A1, CR1, CDC73, ABL1, SPOP, PCM1, LIF, EXT2, BAP1, BUB1, SS18L1, ATIC, TNK1, NIN, PRKCB, DNM2, FANCD2, TRIM3, FOXO4, HNF1A, RIN2, BIRC3, CBLB, MGA, KMT2C, KIAA1549, ECT2, BUB1B, CYLD, ACVR2A, GATA3, APOB, WWP2, ZNF19, TCF3, EWSR1, BCL9, SETBP1, HMGN2, ERCC5, SKI, CDK1, ROBO2, TFE3, MUC4, BTK, AKT2, CDH17, NCOA1, FGFR2, FHIT, NUMA1, STAT3, TNFRSF17, ZNF479, CBL, MED1, ZRSR2, CARD11, GATA1, RAD51, DROSHA, BRIP1, AMER1, RET, PTEN, RUNX1, NUTM1, SUZ12, ABI1, PPM1D, C7, XPO1, IDH1, SETD2, FLT4, TCF12, KDM6A, DCT, LMO1, HERPUD1, APOBEC3B, MAL, ACSL6, FAS, BCL2L12, SMAD2, TNC, PAX3, CHST11, AKAP9, RNF2, KDM5A, BCL2, NCOA4, ERCC3, SMARCB1, TLX1, ZMYM3, PBRM1, C2, SDHB, SFPQ, ITK, RAD51B, UTY, NDRG1, KLK2, ALK, PER1, PDE4D, MAP3K13, FBXW7, NUP98, TNF, CD2, HLF, FIBP, CD79A, HEY1, APC, AFDN, IKBKB, MLLT6, SHTN1, MYO5A, SDC4, CEP89, PF4, RHO, MB21D2, CREB3, NFKB2, MUC1, PAX8, EPHA3, GNAS, NUP214, PRDM1, LSM14A, MLLT1, RNF213, ARHGAP26, TPM4, SPECC1, U2AF1, ASXL2, SLC34A2, CSF3, USP6, FOXA1, TFG, TCF7, MAP2K2, EZR, CUL3, ALB, DEK, GK, CER1, LPP, MNX1, BCORL1, RSF1, ARID2, ARID1A, DNMT3A, FLI1, NACA, BRCA1, KIF5B, AK1, LIFR, RARA, TBP, PDGFRB, EML4, WT1, ABL2, MDM2, CCNB1, MB, FBLN2, EP300, PWWP2A, ARHGEF12, ARAF, TRIM27, MECOM, BMPR1A, TRAF7, DCAF12, TSHR, COL2A1, BCR, RMI2, AK2, RD3, MYC, POT1, CSF1, DCC, MLH1, BRAF, MYB, ZFHX3, FANCG, YWHAE, AKT1, CDH11, KMT2D, PTCH1, WDCP, PAX5, POLD1, FBXO11, ATR, TP63, ARID1B, BCL9L, TBL1X, IL21R, JAK3, F12, MT3, PICALM, NT5C, ARHGEF1, DICER1, NFKBIE, DDX10, NUTM2A, WNK2, SDHD, GLI1, CTNND1, TENT5C, CCND2, BCL11B, CNBD1, PTPN1, PSD, PREX2, CCNC, EIF1, ATF1, MLF1, NRG1, CREB3L1, NONO, CSF1R, LEF1, ZNF331, ELK4, AR, PIK3CB, ZNF3, H3-3B, LHFPL6, ZNF2, EXT1, SRSF3, LCP1, VTI1A, CSMD3, ELN, ZCCHC8, LMO2, CCNE1, NUTM2B, TRIM2, SPEN, NSD3, CBLC, BRD4, POU5F1, DDX3X, NRAS, PTK6, CHEK2, FOXO3, MYH1, ZEB1, CDC7, SMO, TCEA1, TMEM127, MAP3K1, EBF1, MEN1, ATRX, RGS7, NT5C2, LZTR1, EGF, CD79B, THRAP3, BIRC6, REL, SEPTIN6, MUTYH, SEPTIN9, ERG, RALGDS, CRTC1, RGPD3, C5, CSF3R, PRRX1, WIF1, FGFR3, IDH2, TNN, ROS1, IL21, BCL7A, SBDS, RSPO3, ETV1, PDGFRA, NTRK3, EPHA7, PLCG1, FNBP1, COA1, NFATC2, FAT3, TAT, TGFBR2, AKT3, CASP8, HMGA1, DNAJB1, PRPF40B, SF1, FST, LAT, LYL1, CIITA, ITGAV, BCLAF1, CDC6, IK, IRF4, FLNA, KLF6, PARG, ID2, AFF3, CTNND2, TK1, ZBTB1, SF3B1, CRTC3, MTA1, MET, MSH6, CDX2, RSPO2, XPC, CA2, CTNNB1, NBN, CEP43, RBM15, IL2, XPA, PALB2, F3, GNAQ, TAF1, CLTCL1, FSTL3, PTPN11, PRPF4, IL7, STRN, UBP1, PTPRC, BRD3, DDX6, STAG1, CD27, NPM1, PPFIBP1, GRIN2A, TMPRSS2, BARD1, MAP2, POLE, MAX, BCOR, CDKN2A, CAMTA1, CD274, EZH2, ISX, ETNK1, JAZF1, CA4, TCP1, ETV5, BCL10, CHD4, FES, PDCD1LG2, ELF3, LCK, CDK4, COX6C, EBP, SSX1, CDKN2C, MT2A, PRKACA, IL6ST, EED, KL, FOXP1, KDR, ERBB3, DCD, DDR2, MSN, RCE1, SND1, PRDM2, HSP90AA1, CYP2C8, PDCD1, WWTR1, NCOR2, PIERCE2, TAL1, FUBP1, PTPRB, KNSTRN, KNL1, IST1, NR4A3, RUNX1T1, POLG, CCND1, FH, MRTFA, RBM10, TRRAP, CD74, WRN, TRIP11, NSD1, SRGAP3, PDE4DIP, FAM135B, PPARG, CBFA2T3, CRNKL1, ATP2B3, RECQL4, ID1, TEC, PSIP1, MUC16, ELF4, ERC1, RPL5, SP1, CCDC6, RHOA, OTC, ARHGAP5, FAM131B, BCL6, CHCHD7, AFF4, PRKAR1A, NAB2, MAP2K1, SDHAF2, NSD2, ACVR1, USP8, DDX1, DAXX, SMARCA4, HLA-A, HOXA9, MED12, CREB1, TCF7L2, RNF43, FANCE, SMAD4, KDM5C, PPP2R1A, PMS1, SRC, GC, RLF, HIF1A, TFPT, MAML2, ANK1, AXIN2, PAFAH1B2, NOTCH1, MSH2, GAS7, CDKN1B, SDHA, OXR1, NTRK1, STAT5B, RNF4, NCOA2, FLCN, HOXD1, CALR, PDGFB, CHIC2, KMT2A, JAK1, ACKR3, CHD7, KDSR, QKI, DUX4, NCKIPSD, MAPK1, DCTN1, SP8, POLQ, LRP1, JAK2, PLAG1, STAG2, RAD21, ETV4, MAP2K4, BRCA2, TFRC, PBX1, AMT, SP6, RAF1, CTCF, DDB2, RECQL, IL6, ERCC4, ERBB4, PTPRK, CD28, LMNA, ERCC2, CD7, SSX2, CCND3, TNFAIP3, RAP1GDS1, CLTC, LSM1, DGCR8, FAH, PDC, STIL, HOOK3, CACNA1D, MMUT, NF2, RPL22, SLC45A3, FCGR2B, GATA2, FANCC, ALDH2, KAT6A, BMP5, PABPC1, PTPRT, MSI2, C3, RCC2, ERBB2, HOXD11, GOPC, KAT7, AFF1, ZBTB16, HIP1, CTNNA2, PHOX2B, AIP, SMARCD1, HSP90AB1, F7, BCL2L1, CCNB1IP1, HOXD13, EIF4A2, RPN1, TBX3, CA1, CP, EGFR, S100A7, ECT2L, RB1, MLLT3, TH, C6, A1CF, CXCR4, KIT, MYH9, ZNRF3, SFRP4, MITF, FAT1, SMC1A, HOXA11, PAX7, CS, GOLGA5, CCR7, HR, FCRL4, AK3, IL7R, F2, COL3A1, KRAS, WAS, FGFR4, GRM3, TNFRSF14, CDH10, MN1, HNRNPA2B1, LARP4B, SI, TBXT, PTPN6, CLP1, PML, SET, SMAD3, TRIM33, NCOR1, CREBBP, SEPTIN5, ASXL1, SDHC, TSC2, NFIB, TET2, PPP6C, TCL1A, F5, LRP1B, TERT, SS18, CDK6, RPL10, MDM4, CREB3L2, ARNT, CNOT3, NOTCH2, SGK1, ZNF384, CNTNAP2, VAV1, TET1, RDM1, FOXR1, CIC, EIF1AX, TF, PHF6, CARS1, NTHL1, CUX1, BCL11A, CDKN1A, FGFR1, TAF15, NBEA, LARP4, FIP1L1, MALT1, CDH1, LRIG3, CBFB, SMARCE1, GPHN, SALL4, GNA11, CLIP1, GPC3, DRG1, CNTRL, EIF3E, TPM3, TSC1, CD209, NFE2L2, KEAP1, PIK3R1, MTCP1, ACSL3, KTN1, TG, PRCC, POU2AF1, TFEB, KAT6B, EPAS1, STK11, RAN, TOP1, TP53, MLLT10, TRIM24, RANBP2, MYOD1, KLF4, PRDM16, ZNF429, ZNF521, ETV6, SIRPA, FLT3, PIM1, TPR, DDX5, CRLF2, FUS, SH2B3
Column: 41525_2021_229_MOESM2_ESM.xlsx-Supplementary_Data_1a-Unnamed_9
Caption: Table **1**  Supplementary Data 1

Genes (674): CHD7, SMO, ARID2, RNF4, TSC1, CSF1R, ITGAV, CCR7, RCE1, HOXD1, TNC, CTNND1, TRRAP, PTPN6, ZNF521, MLH1, RIN2, MITF, MUC4, HERPUD1, MLLT1, RHO, CDK6, TCP1, FOXO1, BCL3, HNF1A, EXT2, OMD, TP63, PER1, CAMTA1, DRG1, BCL9L, STAG2, PLCG1, FAM131B, TFG, TRIM33, NPM1, ERC1, PPP2R1A, DGCR8, SDHD, C3, KTN1, LRP1, FANCA, ATP1A1, SBDS, GPHN, HMGA2, ARID1A, CCND1, TSC2, TG, APC, AK3, KDM5C, BCL2L1, EPHA7, NSD1, RAC1, PREX2, PTPRT, LRP1B, BRIP1, DCTN1, AMT, BCR, ZNF3, FOXA1, ERBB3, ERCC2, BCORL1, NCOR2, TNFRSF14, TSHR, SLC45A3, ZNF429, PTPN1, RPL5, ID3, HNRNPA2B1, ROBO2, CCNB1IP1, CDKN1A, FHIT, BCL7A, CDH11, ZNF331, AFF1, PDCD1, MYC, KIAA1549, MUC16, RSPO3, KMT2D, NBEA, C6, CHD4, IRF4, ARHGAP26, SMAD4, ECT2L, FLT4, EN1, DCAF12L2, SRSF3, ELN, TNFRSF17, PPP6C, SMARCD1, BUB1B, SMC1A, PIK3CA, ALDH2, AR, PTPRC, ATR, TERT, ZMYM3, AKT2, FUS, GLI1, RMI2, PDC, CER1, CDKN1B, PDCD1LG2, MAF, TGFBR2, CBFB, KIT, HEY1, PAX3, ECT2, CHST11, HOXD11, MNX1, STAT3, NUP214, GATA3, ELL, CDC73, WDCP, EIF1AX, CHIC2, CRTC3, PRPF4, SDHA, KMT2A, DNMT3A, PHF6, NRG1, CUX1, NOTCH1, FCRL4, CTCF, RNF43, NCOA2, CBFA2T3, CD27, CBLC, SSX1, GK, CSF1, TH, MSH6, CEBPA, SF1, SOCS1, NUTM2A, ZBTB16, SUZ12, TPR, RGPD3, BRCA2, SND1, DEK, KNSTRN, SP8, DDB2, CCNE1, PSD, MLLT10, SET, MRTFA, CR1, MALT1, HOXC11, CYSLTR2, ERCC3, GOPC, HOXC13, CDKN2A, TBL1XR1, CYP2C8, FOXL2, AFF3, TLX3, GC, BCL10, HIC2, CBLB, TBX3, SPECC1, RSPO2, TCF3, CD7, STRN, FLI1, BRAF, PTPRK, PRDM1, NFIB, KAT6A, BMPR1A, KMT2C, STAT5B, MLLT6, DNAJB1, ZNF2, SOX2, CHST1, XPO1, EIF3E, RSF1, TNFAIP3, DCC, PMS2, ABL2, MLLT11, SEPTIN9, CNBP, DCT, CREB3, LIF, CCR4, PARG, CD274, LCP1, TAL1, MT3, KLF6, DICER1, AXIN2, TCF7L2, HOXA11, BMP5, SMAD3, AIP, CEP43, KAT6B, SDC4, HOXA9, TET1, PABPC1, KDM6A, EGFR, GAS7, SETBP1, MAP2, IL6, BAP1, FCGR2B, SH3GL1, FAS, TRIM2, ABI1, OXR1, PRPF40B, NUTM1, PTPN11, H3-3A, MYCL, EZR, NFATC2, ERCC4, THRA, SRC, PAX8, FBLN2, ARNT, CNOT3, ROS1, GRM3, F3, MAP2K4, TAF15, PRDM16, LHFPL6, IRS4, RAP1GDS1, TFE3, ZNF384, BCLAF1, FNBP1, IKBKB, BRD4, AKT1, MGA, XPA, PLAG1, TCF12, DAXX, ACVR1, EXT1, PICALM, PHOX2B, PCBP1, XPC, TBL1X, SHTN1, SP1, EIF4A2, FST, CDH17, NBN, TF, RNF213, TMPRSS2, CCND3, LARP4B, DCAF12, CHD2, RBM10, ARHGEF12, SPOP, ARID1B, CACNA1D, LMNA, SRGAP3, CXCR4, EIF1, CD79A, BUB1, BTK, LEF1, ATP2B3, RUNX1T1, CRTC1, ITK, CIITA, DDX3X, AK1, RAD51, BCL11A, PPFIBP1, GNAS, CDX2, MDM4, SH2B3, SDHB, HMGN2, COA4, CCNC, MAX, LZTR1, MECOM, TBP, KLK2, BARD1, F12, ID1, GPC3, SFRP4, BCL2L12, CTNNB1, ASXL1, HLF, JAK3, SMARCA4, F5, HLA-A, CALR, ARHGAP5, TAT, PIM1, ELF3, NT5C, TRAF7, EML4, MAFB, TRIM27, REL, TLX1, NFKBIE, HOXA13, CDC6, CREBBP, SIRPA, EZH2, FANCD2, PRKACA, TPM3, ARHGEF1, FAT1, DCD, AFF4, SFPQ, C2, RECQL4, JAZF1, MYO5A, MYB, COA1, MLLT3, H4C9, SF3B1, NF1, TNF, DROSHA, ASPSCR1, PSIP1, POU2AF1, MLF1, FBL, RANBP2, ERCC5, CARS1, MYOD1, HMGA1, LSM14A, RHOH, PRKAR1A, IL21R, POLQ, EWSR1, HIF1A, NCOA1, GRIN2A, TPM4, AKAP9, FOXP1, RB1, FKBP9, EPAS1, MYCN, SYK, PTPRB, STK11, ERBB4, EPHA3, PDGFRA, IST1, ZCCHC8, BCL2, BCL9, CSF3R, CD209, SALL4, HR, FANCF, MSN, MN1, CCND2, NFE2, TRIM3, VTI1A, TMEM127, EPS15, MAL, PRF1, PC, ISX, WWTR1, AK2, FAM135B, IL7R, APOB, WIF1, CREB3L2, LPP, ELF4, SS18L1, NKX2-1, FGFR1, STAG1, MAP3K13, SDHAF2, PDE4DIP, JUN, HSP90AB1, FGFR2, IK, BCL11B, LMO2, NONO, CDH10, RET, MYH9, FANCG, TCEA1, RBM15, PDGFRB, KEAP1, CYLD, PAFAH1B2, PRKCB, P2RY8, ACVR2A, GMPS, UBR5, TNK1, FGFR4, AXIN1, ALK, MED1, DDX5, CLIP1, DDR2, BLM, DDX10, PTCH1, RPL10, CCNB1, ZNRF3, PCM1, NCKIPSD, CD79B, CREB3L1, SGK1, TP53, PIK3R1, ZFHX3, HOXD13, SLC34A2, EP300, NTRK3, C7, FOXO4, HOXA1, HOOK3, PPARG, PRRX1, IL7, MMUT, LIFR, SI, CSMD3, BIRC3, BTG1, HIP1, RDM1, SMARCE1, SS18, FAH, CNTRL, PTEN, EGF, UBP1, USP8, IKZF1, MAPK1, LMO1, RAD21, TOP1, SKI, RARA, ETNK1, TENT5C, CANT1, ASXL2, WRN, RLF, NUMA1, CLTC, NF2, CBL, SDHC, LARP4, RUNX1, MB, EBF1, CEP89, FBXW7, SEPTIN6, VHL, CNTNAP2, EBP, THRAP3, ARC, FANCE, TCF7, SEPTIN5, IL21, SETD2, AMER1, FAT4, COL1A1, CD2, EED, PRDM2, ESR1, QKI, WWP2, TFRC, MDM2, KDR, ID2, PDGFB, STAT6, TBXT, ETV6, NOTCH2, GNAQ, AKT3, FOXO3, PBX1, DNM2, MT2A, FEN1, WT1, RALGDS, YWHAE, SMAD2, CDH1, CTNNA2, MAP2K1, ETV1, COL2A1, ACKR3, ABL1, FLCN, JAK1, MAP3K1, F2, SPEN, CUL3, CREB1, NR4A3, ETV5, KDM5A, TEC, ANK1, OLIG2, CD28, CP, PAX5, KRAS, RNF2, ACSL3, TK1, TRIM24, SMARCB1, FLNA, WAS, IL2, KAT7, DDIT3, FGFR3, PDE4D, ATRX, COL3A1, A1CF, BRD3, PAX7, YOD1, FUBP1, RCC2, CHCHD7, CARD11, LSM1, CTNND2, TNN, CCDC6, RGS7, APOBEC3B, LASP1, KLF4, USP6, MB21D2, FANCC
Column: 41525_2021_229_MOESM2_ESM.xlsx-Supplementary_Data_1a-Unnamed_12
Caption: Table **1**  Supplementary Data 1

Genes (450): PRPF4, KLK2, COL3A1, FAM131B, EN1, PTPRB, KIAA1549, CNTNAP2, ZNF384, PAX3, RHOH, BCORL1, MITF, MUC16, HERPUD1, SS18L1, EIF3E, PPARG, CCND1, NCOR2, SDC4, APOBEC3B, RBM15, F3, LCP1, LZTR1, FLCN, THRA, CA1, HOXD13, DDR2, WNK2, CD79B, AXIN2, TERT, RNF2, NPM1, KAT6B, ARID1B, SP1, TRIM24, FEV, SEPTIN6, SEPTIN5, BCL9, RALGDS, MLLT1, FOXO1, CDK12, ATIC, SRC, TEC, IDH1, ACSL6, SOCS1, DCT, NACA, ETV5, GNAS, RUNX1, IST1, KMT2D, TRIM2, PIM1, CLP1, NFE2L2, NSD1, PLCG1, DROSHA, TH, BRCA1, LHFPL6, SRGAP3, CA2, PDCD1, HIP1, MSN, HSP90AA1, CNTRL, ARHGEF1, YOD1, CUL3, HOXA13, NRG1, TRIM3, ASXL1, TP63, NKX2-1, CNOT3, IKZF1, ETNK1, ABI1, MLF1, SFRP4, AFDN, AK2, PTPN13, CDK1, KDM5A, PSD, FH, RAN, PRCC, NUP98, ANK1, PHF6, STK11, RGS7, STAG2, CSMD3, NTRK3, CUX1, SMAD4, PAX7, FANCD2, TG, NOTCH1, ZFHX3, GATA1, FAT3, MAP3K1, P2RY8, SSX1, CIITA, SHTN1, MT3, FAM135B, PDE4D, JUN, ZNF521, MED1, CD209, KTN1, FAM47C, EZR, MUTYH, MTOR, CDC73, AKT2, FCGR2B, ZCCHC8, SIRPA, CD2, MPL, TCP1, XPO1, CNBD1, MLLT6, PPFIBP1, DCAF12, TPM4, CASP8, HRAS, CARD11, KIT, BCL7A, GPC3, IL21R, NCOR1, SP8, RCC2, FSTL3, PRDM16, MAX, RSPO2, FOXR1, VTI1A, RIN2, CALR, CLIP1, ID1, ERCC5, RB1, FCRL4, TRAF7, PLAG1, FOXO4, HMGA1, EIF4A2, USP8, PDGFRA, ELF3, ERG, PRDM1, PF4, MN1, CSF1, PHOX2B, ZNRF3, DNM2, TRIM33, OLIG2, A1CF, AK1, NFIB, SPECC1, CCNB1IP1, SF1, FGFR4, ARC, TAL1, ATP2B3, MSH6, LARP4B, MED12, F7, ARID2, RSPO3, TFRC, MYH11, MYH1, PMS2, POT1, UBP1, CEP89, GRM3, VAV1, BUB1, PAX8, APOB, COL2A1, NBN, DDX10, GRIN2A, SUZ12, FAH, ACVR1, FANCE, AFF1, USP6, ROS1, HOXA1, CDKN2A, SLC45A3, SPEN, FBL, CRLF2, TCF3, CCND2, MNX1, C5, CIC, PRF1, MAP2K4, PAX5, IL7R, CDH11, EPHA7, TET2, HSP90AB1, ERCC2, MDM2, HOXD11, KDM6A, FOXA1, HOXD1, SGK1, RD3, C3, PRPF40B, ATF1, CD28, ZNF479, BCOR, SI, MTCP1, ALB, TBXT, DRG1, PER1, TPM3, NIN, SUFU, NOTCH2, RAD51B, CYSLTR2, IK, H3C2, ARNT, DCD, FUS, CDK4, CER1, CRTC1, ZNF429, EGFR, PPP2R1A, CTNNA2, KRAS, POLQ, RHO, BMPR1A, MSI2, EBF1, APC, AKAP9, PDGFB, FLT4, BCL2, LIFR, TAF1, PCM1, MLLT10, TNFRSF14, ZNF3, PCBP1, POLD1, NR4A3, PPP6C, PDCD1LG2, ELL, F12, GATA3, NF1, EPAS1, TNN, FBLN2, PICALM, HMGA2, TBL1X, IL6, LSM14A, GATA2, TNF, ROBO2, CCR7, GNA11, BCL11B, RLF, CEBPA, LARP4, MDM4, MYB, CP, SDHC, ERCC4, EXT2, RARA, GAS7, AFF3, DDX5, RPL10, CEP43, REL, HLA-A, RANBP2, CD74, TCL1A, IL21, PABPC1, BCR, NCOA4, FOXO3, TFEB, S100A7, CR1, CDK6, RDM1, SND1, ATR, CLTCL1, CCDC6, NUTM2A, WT1, OXR1, CCND3, PTPN6, BCL11A, DCC, MUC4, SYK, MGA, CDKN1A, FHIT, PIK3CB, ZMYM3, IL6ST, ZNF331, CRTC3, AXIN1, PRDM2, PBRM1, MT2A, ALK, POU5F1, DDX6, TAL2, ZBTB1, BCL6, CLTC, EPHA3, XPA, MAML2, SF3B1, PC, HOXA11, NUP214, WWP2, B2M, RGPD3, NFATC2, DCAF12L2, MAP2K2, DCTN1, MECOM, MUC1, STIL, CTNND2, NTRK1, CA4, PBX1, H3-3B, NUTM1, PRRX1, HNRNPA2B1, CSF3R, RPL22, BTK, CHD4, ATP1A1, WWTR1, MYCL, MAFB, MB, KEAP1, GNAQ, DUX4, TNFRSF17, ETV1, FAT4, BCL3, COL1A1, SFPQ, SDHB, FGFR2, LAT, CDH17, ID3, CAMTA1, KMT2A, FBXO11, DAXX, MAP2, CYP2C8, PAFAH1B2, SLC34A2, MALT1, ZBTB16, SALL4, PTK6
Column: 41525_2021_229_MOESM2_ESM.xlsx-Supplementary_Data_1a-Unnamed_15
Caption: Table **1**  Supplementary Data 1

Genes (706): LSM14A, ATP2B3, NBN, PTPRC, GATA1, NT5C, IL6ST, CNBD1, AKAP9, PCM1, KIT, FAH, ZRSR2, FAT3, MEN1, KMT2D, CBLB, HIC2, MTA1, MAP2, TSC2, RB1, LCK, CDKN2A, ZNF429, CHST11, GNAQ, CCDC6, SF3B1, ERG, WAS, EXT1, RGS7, FOXA1, FNBP1, COA1, MUC16, BCL11B, TPM3, CSF3R, RLF, TCF7L2, ARID1A, THRA, LMO2, CTNNA2, EXT2, BIRC6, MLH1, MB, PARG, POLD1, P2RY8, TCF12, MYOD1, ETV6, PIK3R1, FBXO11, SHTN1, SPECC1, AFDN, APC, PTPN13, PAX3, AFF4, CRNKL1, MUC1, DAXX, CNOT3, ETV1, PML, ECT2L, TLX3, ERCC2, KCNJ5, BCL11A, TBP, RHO, FAM47C, GNAS, SS18, TFEB, TCF7, MYH1, RANBP2, POLE, DDX3X, STRN, EPS15, DGCR8, MMUT, TFE3, FANCG, PPM1D, MRTFA, CHD4, BRD3, RPN1, HOXA1, KL, PHOX2B, CXCR4, CDK12, CHD2, TSHR, TRIM2, HNRNPA2B1, SETD2, TRRAP, HSP90AB1, PTPRB, GC, WRN, MSH2, ATM, BCR, TNFAIP3, SDC4, CACNA1D, JAK1, NRG1, ARNT, PTK6, ELL, MDM4, CSF1, NF1, TNN, STAG2, CREB1, FES, CDH11, BCL2L12, TAF1, MAML2, CR1, TRIM24, PTPN11, PC, KLK2, CER1, HSP90AA1, CARD11, SYK, LMNA, KDSR, TRIM33, GNA11, KNSTRN, PRDM2, F5, TRIM3, HLF, PTCH1, TMEM127, CDK6, CBFA2T3, DDX5, ZNF331, FKBP9, KMT2C, SGK1, KDM5A, HIP1, ACSL3, PIM1, RET, NONO, TK1, LIFR, CA2, FUBP1, GOPC, NKX2-1, DROSHA, ALK, CHD7, FLT4, ARID2, SPOP, PRKCB, EPHA3, BUB1, DCT, NCOR2, ARID1B, FOXL2, RUNX1, LAT, RBM10, EGFR, IRF4, SMARCB1, MUTYH, CS, PBX1, ALB, COL1A1, BCLAF1, DNMT3A, PRKAR1A, PALB2, CCR4, KNL1, MLLT1, RGPD3, F12, ARC, C5, CSF3, SH3GL1, NUP214, BCL9, GMPS, SLC45A3, POU2AF1, MLLT6, MET, SBDS, WIF1, FH, ARHGEF12, F7, MGA, SI, KDM5C, MYCN, EZH2, CDH1, NRAS, PTPRT, IKZF1, SMO, NR4A3, FAM131B, CD2, APOBEC3B, KLF6, BRCA1, SUFU, SDHC, ZNF3, F2, ISX, NCKIPSD, ATP1A1, PSIP1, CA4, CDK4, BCL6, FUS, HLA-A, ERC1, TG, MPL, FLI1, MITF, CREBBP, BCOR, EN1, EBF1, LARP4, FEV, HIF1A, FOXO4, AKT1, APOB, NFE2, SSX1, STAG1, BLM, MYH9, SMAD2, MTOR, STIL, PWWP2A, CTNNB1, RECQL4, ELF3, NCOR1, ARHGAP5, RNF43, CLTC, IDH1, MSI2, DCAF12, BRCA2, BRD4, TCP1, ZMYM3, BTK, SND1, MYC, TPM4, IK, MNX1, GPC3, CREB3L2, CRTC1, PAX5, RMI2, LCP1, MLLT3, MYH11, FAT4, ECT2, NT5C2, DDB2, RBM15, NUMA1, CD209, ACSL6, PDE4DIP, ROS1, RSF1, ZNF384, THRAP3, DRG1, AK3, LZTR1, BAP1, SET, TSC1, RARA, TERT, AIP, ARAF, PDGFRA, CEP89, FANCF, PCBP1, CA1, NOTCH1, AMT, PTPRK, PRDM1, SLC34A2, SPEN, SRC, IRS4, ABL1, PRPF40B, AFF1, IL21R, GATA2, CNTRL, MSN, TENT5C, STAT6, NUTM1, PPFIBP1, BRIP1, PDE4D, ACVR1, SFRP4, ASPSCR1, RALGDS, UBP1, SOX2, AXIN1, EP300, OXR1, CIITA, PABPC1, MED1, WNK2, WWP2, SEPTIN9, CCND2, DCC, FLNA, NTRK1, TP53, RECQL, KDR, TNC, FANCA, SEPTIN5, TEC, ZEB1, PLAG1, TBX3, MED12, BCL2, LHFPL6, OLIG2, CSF1R, MAFB, FGFR1, TCF3, MSH6, MUC4, CDH17, AK2, PIK3CA, LRIG3, NPM1, USP6, HOXC11, PRDM16, C7, DNAJB1, RDM1, SUZ12, CDKN2C, GLI1, HOOK3, PMS1, MN1, PTPN6, TET1, UBR5, CTCF, WWTR1, VAV1, FOXO1, TBXT, LARP4B, MAP3K13, COL2A1, CALR, AFF3, ITGAV, HOXC13, DDX1, HNF1A, BMPR1A, PDGFRB, XPO1, NUTM2B, BRAF, STK11, STAT5B, EPHA7, LASP1, ALDH2, PIK3CB, DNM2, XPA, LRP1B, ZNF479, QKI, RUNX1T1, DDX6, SDHA, CDX2, EZR, ITK, RP1, CHEK2, FGFR3, NUP98, CLTCL1, ETV5, TOP1, STAT3, ELF4, ATF1, FAM135B, CYSLTR2, TRIM27, CBLC, RAD51B, TET2, NSD3, PMS2, GATA3, RAD21, EPAS1, AKT3, A1CF, KIAA1549, MLLT10, NDRG1, CTNND1, CBL, DCTN1, TGFBR2, BMP5, POLQ, SMC1A, ATIC, EGF, DDR2, PPARG, YOD1, TAL1, BUB1B, MDM2, KAT6A, TRIP11, CHST1, ARHGAP26, ELN, CDH10, TBL1X, MECOM, KTN1, NCOA1, TMPRSS2, CP, EML4, BARD1, SETBP1, ANK1, F3, NFATC2, SP8, WDCP, EWSR1, ERCC4, SMARCD1, NFKBIE, PAX8, SRGAP3, MTCP1, RCC2, ESR1, ZNF521, GK, EBP, CREB3L1, GRIN2A, FGFR2, USP8, DICER1, TAF15, TFRC, CCND1, PRKACA, PRRX1, SEPTIN6, SMAD3, POT1, ATRX, JUN, AK1, FBL, CYLD, AXIN2, ZFHX3, ACVR2A, CSMD3, ROBO2, C6, GOLGA5, JAK3, CD274, ERCC3, KMT2A, PTPN1, CBFB, ID1, NCOA4, POU5F1, PDCD1, PPP2R1A, TNF, WT1, DCAF12L2, BCL7A, KAT7, ERBB3, MAP2K2, ACKR3, NFKB2, NAB2, LPP, KAT6B, ABL2, RAP1GDS1, TP63, SP6, CRTC3, TRAF7, HRAS, PER1, CRLF2, LRP1, AR, C3, PLCG1, FAT1, NOTCH2, AMER1, HOXA13, LMO1, PBRM1, BCL9L, SH2B3, FCGR2B, FCRL4, NSD2, ETV4, TNK1, FBLN2, UTY, ERBB2, CCNE1, CARS1, CAMTA1, ATR, ZCCHC8, HOXD13, PF4, IKBKB, KLF4, LEF1, NTRK3, PAX7, MB21D2, FLCN, FANCC, IL7R, CIC, PRPF4, NSD1, SMARCA4, KIF5B, BIRC3, FOXP1, FBXW7, MALT1, PRCC, ZNRF3, HEY1, NF2, PRF1, AKT2, RIN2, BCORL1, ARHGEF1, TF, CANT1, SF1, SP1, JAK2, FAS, CLIP1, TBL1XR1, CNTNAP2, CTNND2, CREB3, CD7, CLP1, NBEA, HMGA1, HOXA11, CCR7, ASXL2, IDH2, PSD, NCOA2, FST, MYB, TCEA1, COL3A1, POLG, CUL3, KEAP1, GPHN, ERBB4, SS18L1, RAF1, SIRPA, ERCC5, RABEP1, BTG1, SFPQ, ASXL1, GAS7, TPR, RNF213, ZBTB16, PDGFB, FGFR4, FANCD2, ABI1, H3C2, FLT3, NUTM2A, DDX10, SDHD, DDIT3, PREX2, MYO5A, MLF1, H4C9, XPC, CUX1, KDM6A, SALL4, NFE2L2, PICALM, FIP1L1, SKI, MAP3K1, EIF3E, ELK4, HR, NTHL1, CCNB1IP1, FOXO3, TH, GRM3, NIN
Column: 41525_2021_229_MOESM2_ESM.xlsx-Supplementary_Data_1a-Unnamed_18
Caption: Table **1**  Supplementary Data 1

Paper: PMC8361094 (part 1 of 21)
